Paper: PMC12833980
Source: Rummagene, which extracts columns of genes from supplementary tables. Genes are given as human symbols even where the study used another organism, and not in the table's order.

Column: ebm-250-10864.nxml-TABLE_2-Gene; Supplementaryfile1.xlsx-table6-Unnamed_50
Genes (24): CP, PSAP, MUCL1, CST5, ALB, DAG1, CHI3L2, SCGB1D1, S100A7, SCGB2A1, ANXA5, SERPINA3, CST2, GOLM1, HYOU1, PLOD1, PLA2G2A, ZG16B, PEBP4, GANAB, LPO, DNAH5, LSR, SPRR3

Column: ebm-250-10864.nxml-TABLE_3-Gene
Genes (21): SCGB1D1, LPO, CHI3L2, CST3, ANXA5, CP, SPRR3, DAG1, SERPINA3, SCGB2A1, MUCL1, S100A7, PEBP4, CST5, PLOD1, ZG16B, PLA2G2A, PSAP, ALB, CST2, HYOU1

Column: Supplementaryfile1.xlsx-table1-Unnamed_95
Genes (252): CST3, CA2, OPRPN, SIRPB2, SPRR1A, FLG2, AQP5, SERPINA1, GLG1, GRN, YWHAZ, HSPA5, HAVCR2, BTD, P4HB, COCH, MINPP1, CFL1, CST2, CD9, GNAS, HNRNPM, OAF, LRG1, MUCL1, TINAGL1, TBXT, NUCB1, OLFM4, CFH, LPO, FUCA1, POLRMT, SPARCL1, WFDC2, NRXN1, KRT19, RARRES1, PGK1, CASP14, EEF2, PI3, TPP1, MPO, CD59, FLG, CCDC102B, KRT9, SERPINA3, SPRR1B, KRT10, SDCBP, PLA2G2A, VIM, CST4, GPI, FMOD, MFGE8, HTRA1, GALNT7, YWHAQ, KRT4, C7, VTN, A2M, SCGB2A1, PROM1, TCN1, TPI1, LSR, TIMP1, CUTA, KRT8, SFN, DMBT1, PRR27, PIGR, PSAP, S100A6, DNAJC3, CRNN, KRT5, CXCL10, MUC7, APOD, CDH1, QSOX1, PKM, SLC13A2, CTSD, JCHAIN, CREG1, RNASET2, GPX3, SFRP1, CD14, MUC5AC, PSAPL1, ANGPTL1, SLPI, PRKCSH, RPL15, HSPB1, KRT82, PTPRT, KRT14, TXN, F5, MSLN, PEBP4, GNPTG, RCN1, DNAH5, CTSG, ANXA5, H4C1, MCFD2, CLU, GCNT3, CALML5, CST1, ANG, SERPINI1, GAPDH, HEXA, APOA2, TF, HYOU1, SUMF2, SBSN, MIF, NPC2, PRTN3, HSPA1L, COL1A1, PPIA, RNASE2, LFNG, LCN1, S100A4, AHSG, PLTP, CXCL17, SERPINF1, S100A1, S100A8, CTSC, A1BG, FAM3D, MARCKS, LGMN, ZG16B, FGA, SPRR3, C3, LDHA, PPIC, KRT2, TNFSF13, CD44, CSE1L, S100A7, PIP, CRISP3, S100A11, ERAP1, KRT7, FOLR1, LYZ, ASAH1, CALU, HRNR, GANAB, GOLM1, GSN, APOH, DSP, ALB, ANXA1, SMR3B, ST3GAL6, DSC2, DKK4, JUP, THBS1, GSTP1, AZGP1, ALDOA, CHI3L2, TAGLN, SCGB1D1, HSP90B1, TMPRSS11B, S100A9, ENO3, HSPG2, FGG, S100A14, PLOD1, DAG1, HEXB, KRT78, ENO1, CTSB, PDIA3, KRT13, HBB, S100A10, MYH9, SMR3A, TMSB4X, RNH1, LACRT, TFF3, PPIB, GALNT6, RNASE4, PRDX5, LCP1, LTF, CP, CTSL, GC, CFB, GHITM, CCL28, HPX, COL9A3, KRT1, HSP90AB1, ATP5F1B, B2M, KRT16, DCD, GM2A, PRR4, SDF4, PTMA, VCP, APOA1, LMNA, CAP1, ANPEP, CPD, EZR, PRSS8, SAA1, PFN1, CST5, LCN2, CAPNS1, LGALS3BP

Column: Supplementaryfile1.xlsx-table2-Unnamed_95; Supplementaryfile1.xlsx-table3-Unnamed_95
Genes (251): PTPRT, FGA, EEF2, TNFSF13, CRISP3, A1BG, LGALS3BP, P4HB, KRT8, MIF, KRT14, RNASE2, HEXB, CHI3L2, VCP, ANXA5, PPIC, APOA1, TF, PI3, KRT4, CFL1, CUTA, AQP5, FGG, CST4, FUCA1, S100A14, RNASE4, CSE1L, SAA1, LPO, PSAP, CREG1, MPO, CXCL17, SPRR1B, SCGB1D1, SBSN, CD59, CA2, NPC2, LTF, S100A9, SMR3A, HPX, SERPINA3, LCN2, CTSG, ALB, MFGE8, LGMN, CD44, TAGLN, ANXA1, LACRT, POLRMT, CXCL10, PRSS8, OLFM4, NUCB1, PRR27, CTSL, SPARCL1, H4C1, ENO1, GCNT3, SDF4, PEBP4, KRT1, SPRR1A, PRKCSH, KRT13, F5, ANGPTL1, TIMP1, HSPB1, PRR4, PGK1, CST2, GNPTG, S100A8, RPL15, B2M, BTD, ASAH1, CP, PIGR, SERPINA1, SUMF2, YWHAZ, CALML5, MSLN, VTN, LRG1, HNRNPM, CTSD, SFRP1, APOH, DNAJC3, PDIA3, CAP1, RCN1, THBS1, HYOU1, TFF3, TBXT, HTRA1, TPI1, HEXA, PLA2G2A, GNAS, TINAGL1, GM2A, FMOD, LYZ, CASP14, HAVCR2, GPI, S100A1, CTSB, SERPINF1, PTMA, GALNT6, S100A11, CFB, PIP, HRNR, RARRES1, DSC2, FLG2, C3, TXN, GALNT7, OPRPN, GRN, COCH, LFNG, CALU, CCL28, SDCBP, CST1, DCD, FAM3D, JUP, ANPEP, S100A7, CRNN, KRT10, TPP1, SFN, S100A6, ALDOA, MUC7, PROM1, CLU, LCP1, LDHA, ENO3, HSPG2, PSAPL1, CPD, PKM, COL1A1, HBB, DKK4, PPIB, KRT16, KRT82, TMPRSS11B, KRT2, DSP, HSP90B1, DAG1, CST3, CST5, PRDX5, CD9, CD14, MINPP1, TMSB4X, GSN, A2M, DMBT1, YWHAQ, MARCKS, SLPI, FLG, AHSG, SCGB2A1, CFH, C7, GPX3, MYH9, MCFD2, RNH1, LSR, MUC5AC, LMNA, SIRPB2, SLC13A2, ANG, APOD, GOLM1, PPIA, PFN1, ST3GAL6, SPRR3, VIM, WFDC2, KRT78, ATP5F1B, ZG16B, GANAB, AZGP1, CAPNS1, PLTP, PLOD1, HSPA5, OAF, GSTP1, NRXN1, QSOX1, DNAH5, GAPDH, HSP90AB1, TCN1, GC, FOLR1, CTSC, KRT7, KRT5, KRT19, HSPA1L, CCDC102B, RNASET2, EZR, S100A4, JCHAIN, S100A10, COL9A3, SMR3B, ERAP1, PRTN3, CDH1, SERPINI1, MUCL1, APOA2, LCN1, GLG1, KRT9

Column: Supplementaryfile1.xlsx-table5-Unnamed_48
Genes (250): COL9A3, QSOX1, TINAGL1, SBSN, LACRT, FLG, FGG, DCD, HSPG2, ZG16B, MUC7, ENO3, GALNT7, CFB, MYH9, LGMN, KRT19, GSN, SIRPB2, CST3, VTN, KRT9, VIM, MPO, SERPINA3, PIP, ANG, KRT5, CALU, KRT10, CD14, F5, APOH, TPI1, KRT7, CST5, TMSB4X, SLC13A2, PLOD1, GPI, FAM3D, PGK1, DMBT1, HAVCR2, CA2, RARRES1, KRT13, SERPINI1, ERAP1, PKM, CFH, TNFSF13, CD59, CFL1, CAPNS1, PSAP, TFF3, POLRMT, GM2A, CHI3L2, MARCKS, MUCL1, PRR4, TPP1, APOD, CTSC, PPIB, NRXN1, CREG1, KRT82, NPC2, DSC2, PFN1, HPX, S100A1, HSPA5, SLPI, LCN1, LDHA, CALML5, APOA2, SDF4, S100A4, HRNR, LRG1, SFRP1, A2M, LYZ, HNRNPM, COL1A1, HBB, HEXB, LCN2, DNAH5, TXN, CTSG, PIGR, ST3GAL6, CD9, S100A10, S100A8, MIF, JCHAIN, YWHAZ, TIMP1, PROM1, RPL15, SDCBP, SMR3A, SFN, DKK4, ASAH1, PRKCSH, SPRR1B, CLU, HSPB1, SAA1, PLA2G2A, APOA1, BTD, FMOD, AHSG, NUCB1, TAGLN, GOLM1, SERPINA1, ANXA1, MUC5AC, MCFD2, YWHAQ, S100A7, KRT4, SPRR3, RNASE4, LPO, GRN, CSE1L, KRT14, DNAJC3, GSTP1, CXCL10, AZGP1, LMNA, GNAS, PRTN3, HEXA, SCGB1D1, ALB, HSP90AB1, PPIC, S100A11, MFGE8, OPRPN, COCH, KRT2, JUP, A1BG, PLTP, TF, GCNT3, S100A14, RNH1, KRT16, EEF2, FGA, RCN1, CXCL17, LFNG, C7, OAF, SUMF2, FLG2, FUCA1, SPARCL1, ATP5F1B, LCP1, ANXA5, MINPP1, CST1, P4HB, TMPRSS11B, MSLN, CCDC102B, PI3, GANAB, ALDOA, SMR3B, KRT8, ANGPTL1, AQP5, PTPRT, PEBP4, CASP14, CCL28, GLG1, CP, EZR, CRISP3, SPRR1A, GPX3, HSPA1L, VCP, LTF, KRT78, GAPDH, PRDX5, TCN1, PTMA, CDH1, PPIA, RNASE2, FOLR1, PDIA3, LSR, CAP1, HTRA1, CST4, CUTA, HYOU1, CST2, PRR27, SERPINF1, GC, CRNN, ANPEP, S100A9, PRSS8, KRT1, CTSB, CTSD, C3, S100A6, RNASET2, OLFM4, ENO1, HSP90B1, CTSL, DAG1, THBS1, B2M, WFDC2, GNPTG, CPD, PSAPL1, DSP, SCGB2A1, GALNT6, H4C1, CD44, LGALS3BP

Column: Supplementaryfile1.xlsx-table8-Unnamed_14
Genes (218): HSPG2, MUCL1, PRTN3, FUCA1, LCN1, KRT7, FLG, DCD, C3, H4C1, JCHAIN, CHI3L2, CTSG, CD44, P4HB, ANXA5, DNAH5, PIGR, SIRPB2, APOA1, LFNG, CCDC102B, WFDC2, PFN1, VIM, CTSC, SPARCL1, DSC2, FOLR1, LRG1, COCH, HSPA1L, S100A9, HEXA, OAF, CDH1, MINPP1, LDHA, GANAB, GPX3, FGA, CCL28, SCGB2A1, PSAPL1, ANPEP, F5, CFB, ANXA1, HTRA1, FAM3D, NRXN1, KRT78, PSAP, KRT2, C7, SDCBP, GC, MPO, GOLM1, FLG2, RNH1, KRT4, HPX, AHSG, LYZ, SERPINA1, SUMF2, TFF3, KRT10, RNASE4, GPI, SBSN, KRT16, S100A14, FMOD, PROM1, CTSB, CST1, TCN1, CLU, PTMA, JUP, LPO, MIF, CXCL10, TXN, CAP1, ZG16B, MFGE8, CTSD, CP, TPP1, MYH9, SERPINA3, KRT1, APOD, NPC2, LTF, ST3GAL6, S100A4, GSN, AZGP1, S100A6, TPI1, SMR3A, GSTP1, CALML5, SPRR1B, PLTP, YWHAZ, B2M, ASAH1, PLA2G2A, RARRES1, COL9A3, PDIA3, SFN, CSE1L, SLPI, CD9, CD59, S100A11, TNFSF13, KRT9, KRT13, LCN2, QSOX1, DNAJC3, HSPB1, GCNT3, CXCL17, KRT19, HSP90AB1, LACRT, GRN, MUC7, CFH, PKM, OLFM4, ALB, SPRR3, NUCB1, CASP14, PI3, CAPNS1, PPIB, PRKCSH, SDF4, PPIC, TF, TIMP1, EZR, HNRNPM, DKK4, TINAGL1, SPRR1A, PRR4, PLOD1, DAG1, HAVCR2, CA2, DMBT1, KRT5, CREG1, HEXB, RNASET2, A1BG, KRT14, S100A7, LGALS3BP, APOA2, CST5, LSR, BTD, CALU, SCGB1D1, FGG, ANGPTL1, MCFD2, PIP, OPRPN, ALDOA, CFL1, CD14, CST2, PEBP4, CTSL, APOH, S100A8, RCN1, GALNT7, GAPDH, ANG, ATP5F1B, ENO3, THBS1, MSLN, TMSB4X, HRNR, SFRP1, CRNN, VTN, CUTA, A2M, SMR3B, SAA1, SERPINI1, ENO1, VCP, S100A10, PRDX5, HYOU1, PRR27, CST4, PRSS8, CST3, MUC5AC, GM2A

Column: Supplementaryfile1.xlsx-table8-Unnamed_20
Genes (231): SUMF2, AZGP1, H4C1, CTSL, LRG1, HSPA5, PI3, PRKCSH, KRT13, HEXB, MFGE8, VCP, PLA2G2A, OPRPN, KRT9, A2M, GPX3, RNASE4, CCDC102B, ANGPTL1, SIRPB2, GALNT7, DNAH5, CTSD, CREG1, KRT4, DKK4, S100A9, FLG2, CST1, AQP5, SERPINF1, MUCL1, ALDOA, MSLN, TPP1, SFN, CRNN, RARRES1, JCHAIN, TNFSF13, NPC2, VIM, RPL15, TXN, LGALS3BP, GCNT3, PRDX5, SAA1, FGA, CSE1L, EZR, PLTP, C3, SERPINA1, VTN, F5, LCP1, NUCB1, CD44, SLC13A2, ANPEP, ENO1, EEF2, GM2A, DAG1, TCN1, CTSC, S100A11, CFB, CCL28, S100A4, FUCA1, PSAP, MPO, GRN, KRT82, FAM3D, KRT10, GOLM1, KRT5, NRXN1, CUTA, HRNR, CRISP3, HSP90B1, CAPNS1, LCN1, ST3GAL6, ANG, CXCL17, HBB, CLU, HNRNPM, TMSB4X, TAGLN, OLFM4, PPIC, RCN1, SMR3A, LYZ, WFDC2, B2M, FGG, PTPRT, SPRR1A, S100A8, PSAPL1, CFL1, SDF4, CASP14, LDHA, GPI, JUP, TIMP1, GSN, KRT1, SLPI, CFH, TF, MCFD2, GNPTG, FMOD, RNH1, LSR, SFRP1, DNAJC3, LTF, PRR4, DCD, KRT2, HEXA, TFF3, HSPG2, TINAGL1, GSTP1, SPRR3, FOLR1, APOA1, SPRR1B, COCH, PLOD1, BTD, TPI1, SERPINI1, CA2, YWHAZ, GC, SDCBP, CST5, KRT19, PRTN3, SCGB2A1, SCGB1D1, AHSG, HTRA1, KRT16, CTSG, DMBT1, PFN1, S100A10, A1BG, ANXA5, HYOU1, LPO, PKM, CD9, S100A6, APOD, CST3, PRR27, FLG, ALB, ATP5F1B, SMR3B, APOH, PPIB, CHI3L2, THBS1, GANAB, ERAP1, MYH9, MUC5AC, CALML5, KRT78, COL1A1, CTSB, PROM1, PRSS8, CALU, ZG16B, SBSN, CD14, COL9A3, DSC2, PIP, ANXA1, CAP1, LFNG, LCN2, PDIA3, CST4, GAPDH, APOA2, PGK1, SERPINA3, PIGR, RNASET2, POLRMT, CD59, PEBP4, SPARCL1, DSP, CPD, QSOX1, MUC7, S100A7, LACRT, P4HB, CST2, MIF, HSPB1, CXCL10, OAF, GNAS, CDH1, HPX, KRT14, MINPP1, HSPA1L, CP
